Paper: PMC13663383
Source: Rummagene, which extracts columns of genes from supplementary tables. Genes are given as human symbols even where the study used another organism, and not in the table's order.

Column: v1.xml-Table_2-Annotation
Genes (6): PER2, BMAL1, CLOCK, OPN5, CRY1, PASD1

Column: v1.xml-Table_4-Protein
Genes (5): OPN5, CLOCK, PER2, BMAL1, CRY1
